Paper: PMC7519119 (part 2 of 2)
Gene lists read by software from the paper's tables and supplementary files (Rummagene). Names were converted to human gene symbols, whatever the organism studied; row order is not kept.

Column: 41525_2020_145_MOESM6_ESM.xlsx-CNV-eQTL-Unnamed_4
Caption: Supplementary Data 4
Genes (378): RAMAC, ZNF770, ZFP90, RNASET2, FAM107B, NBPF3, DEF8, CFAP69, BCAN, NR4A3, MAP1LC3A, NAXD, PER2, ZBTB18, BAD, RTN4R, JAGN1, KCNIP4, GHRL, RPS6KL1, PSME2, ERBB2, MIA3, NOS1, SLC2A9, MRPS33, CSGALNACT2, NEURL1, PDPR, SNX3, WDR76, ERMN, IFT52, REPS1, DSP, SLC16A3, CKLF, CIT, DNAH3, HLA-DQB1, NET1, TMBIM6, ATP2A2, GOLGA8B, VGF, CDH3, NEK10, MCM3AP, R3HDM2, GUK1, ANGPTL2, CST3, STEAP2, JTB, CASKIN1, ACIN1, EIF5A, RRP7A, G3BP2, IRX6, RALBP1, CCDC141, ISLR, ANKRD36C, GPALPP1, ZNF506, C19orf12, STIMATE, CMTM3, PNPT1, KLHL2, GAREM1, ZNF501, MYO5A, TFDP2, PRCC, SPINK2, ZNF623, TNPO2, PALLD, TRIQK, APH1A, SLC7A6OS, OPLAH, SFMBT2, CHMP4C, BEND3, PPP3CB, PARVG, MORC3, CD274, RNF222, MAP2K3, DLG5, SLC35B3, WNT7B, UFL1, AK6, SH2B2, CLASP1, AIF1L, BLTP3A, THBS4, GAB2, BCL2L14, NAE1, SLC5A10, ESR1, RPF1, C6orf52, NOTUM, RAB2B, NDE1, CPT2, ATRIP, RPS2, DDTL, RHBDF1, NHSL1, EPHA1, TESPA1, VCAM1, PEAK1, MAPT, NLRP2, C11orf21, SPATC1L, RAB23, ZNF43, OMA1, ASIC3, TUBA1C, HIGD1B, TRMT5, CARD14, S100A14, USP45, EEF1AKMT1, ZFP82, METTL6, CNFN, UNC5CL, ZNF414, KIAA1328, NUCB2, MGLL, TJP2, A2M, MTR, APOBEC3F, PTGR3, TIAM2, P4HTM, SERINC2, CRK, IL15, TMEM131L, RAD9A, CLMN, STARD3, PTCH1, AKAP6, METTL25B, TIPIN, LRRC56, CLCC1, FAAH, YBEY, PRR4, OGFOD2, TTF1, DNM2, LCORL, ZNF124, PSMD9, AHI1, SETD6, H2BC5, DCAF12, KGD4, PCK2, PGCKA1, GSTM1, DLG2, SLC41A2, SHBG, MAL, GHDC, TUBB1, UPF2, BSG, LBH, CXXC4, SMARCAL1, HLA-DRB5, AKIRIN1, PARVB, DDI2, KRCC1, PPARG, PYGB, CHKB, WFIKKN1, ZMYND19, ZNF320, SLC20A2, IFT27, EDRF1, GAREM2, MARF1, ZNF12, SLCO3A1, NDUFAF2, KRABD5, KIF1B, CDCA4, SCARB1, RBM17, FIBP, COL5A2, FLAD1, ZNF562, DENND1A, HLA-A, TBC1D5, PAPOLG, SPSB2, C1orf74, SPTAN1, OCLN, NR2F2, P2RY2, SRSF9, HGF, TVP23C, ZFP69, KIF3B, PGAP6, GTF2H2C, GNG13, PDE8A, GSTM5, TLK2, LRFN3, DTNB, PABPC1L, DYNLL1, SORBS2, USP21, SPATA9, ADAMTS2, HSPB7, AKR7A2, RWDD2A, FILIP1L, CHST4, TSPAN17, MRNIP, FAM120AOS, GTF2H3, JADE2, BNIP3, STAU1, USP49, ANKS1B, EIF2AK1, PSAP, FRMD5, CFAP91, BRAP, DHPS, CCHCR1, CHAMP1, CAMK2D, PRR35, IL10RA, MZT2A, HSPA2, PROSER1, METTL27, DPM2, CDK9, UBE2J2, SMN2, MYBL2, RHD, WWOX, PIP5K1A, ZNF208, STRA6, HNRNPCL4, NIPAL1, FBXW9, IER5, SMPDL3B, MARS1, CNST, SURF4, DNAAF5, MSH6, POLI, TGFBR3, PRELID2, SIN3A, GGACT, RAB3IP, RPIA, MMP24OS, USP31, EPN2, KIF18B, RPS26, PRRT1, TRIM54, ZNF547, NT5C3B, VDAC3, ABRACL, CPEB4, ERLIN1, PLSCR3, MAMSTR, DNAH10, MCPH1, GIT2, CTH, NEIL1, TERF1, TPRKB, HMGN4, HLA-DQA1, ATOSA, GOSR2, ANKRD42, IDE, DPY19L3, FCGR2A, PSRC1, MCRS1, SLC6A9, TINAGL1, PDE4A, PAQR7, PHB2, ROMO1, SDCCAG8, KLC1, CES4A, TXLNB, NAP1L1, CTSW, ARHGAP33, MOBP, SLC44A4, RAP2A, DYNC1LI1, DCUN1D4, STAG3, SECISBP2, GSTM4, G0S2, UBR4, SERF2, LRMDA, NUP35, IDUA, PNISR, CDKN1C, MINDY1, CHRNA3, GABBR1, ZNF831, RDH10, SYVN1, PLCD4, SP8, RPS6, UTS2B

Column: 41525_2020_145_MOESM6_ESM.xlsx-CNV-eQTL-Unnamed_5
Caption: Supplementary Data 4
Genes (420): ZFP69, CLDN14, NEK10, AIF1L, SPTLC1, BCAN, LIPT2, IRX6, TCP1, ZNF770, RAD17, CST3, SCARB1, JADE2, LENG9, UBR4, GTF2H3, NET1, GPALPP1, CFAP69, TAPBP, ARL17B, ASIC3, CARD14, HPSE2, ZNF93, ATP6V0D1, ANKS1B, XPO5, G0S2, WWOX, METTL25B, PDE4A, LRP6, CSGALNACT2, RBM17, CMTM3, CD274, CDKN1C, AHI1, FAAH, PCDHGB3, ZBTB18, EIF6, ZNF414, THBS4, KIF3B, DSP, GTF2H2, SFMBT2, KCNIP4, DYNC1LI1, SIGLEC14, PNPT1, CPEB4, ESR1, ANKRD42, PRELID2, ZNF623, SPSB2, PDE8A, CHST4, PTCH1, TMBIM6, H2BC5, SLC6A9, VCAM1, PLEKHG7, LILRA2, SMPDL3B, MYO15B, ATP2A2, METTL27, CTH, ZNF547, SLC41A2, FLAD1, PSAP, SLC26A1, CNST, APH1A, CFAP91, HGF, BEND3, NLRP2, DLG2, PTGR3, DDI2, USP49, SLC35B3, STAU1, RHD, DENND1A, LCORL, TXLNB, DCAF12, ADAM10, NT5C3B, CLASP1, PDPR, FCGR2A, ARHGAP33, SECISBP2, TUBB1, MARF1, SOD2, HSPA2, G3BP2, DCUN1D4, PARVB, RELL1, LIN7A, CNFN, NR4A3, SORBS2, MORC3, HLA-DRB5, NBPF3, MRPL49, SETD6, STH, KIF1B, WNT7B, KRCC1, TJP2, MYBL2, SEMA4D, DDIT3, VGF, ABRACL, IFT27, EDC3, PCLAF, HS3ST4, CLMN, REPS1, VDAC3, ZNF831, RNF222, NDUFAF2, CDK7, TSPAN32, RAB3IP, GBA3, ABLIM1, HLA-DQA1, EPN2, YBEY, GAREM1, C19orf12, CAMK2D, A2M, ACIN1, PER2, NOP56, PSRC1, OPLAH, SHBG, SPATA9, IFT52, RPS26, ZNF562, LRMDA, CACNA1B, ZNF124, GSTM1, FIBP, TPGS2, HLA-DQA2, TPK1, DHX35, TERF1, UBE2K, AHCYL2, CDH3, UPF2, CCDC141, RPF1, CCHCR1, ZNF43, SFI1, PPP1CA, DEF8, SLC44A4, GK3, CHPF2, NOTUM, LOC391322, MYO5A, HLA-A, APOBEC3G, SP8, ISLR, BLTP3A, H2AC16, TUBA1C, TUBGCP5, DTWD2, MGLL, GSTM5, PALLD, TRIQK, NBPF9, GIT2, PPARGC1B, TMEM131L, DPM2, TRIM16, EFTUD2, RAP2A, SIGLEC5, CRK, DNAH3, CKLF, PSMD9, CXXC4, SMIM19, HLA-DRA, AKR7A2, CLCC1, RDH10, GAREM2, TLK2, GATC, MINDY1, NHLRC4, SWT1, UBE2J2, POLI, AFF1, LBH, FBXW9, RRP7A, PROSER1, MAMSTR, SPINK2, TBC1D7, PRR4, METTL6, PLCD4, C15orf40, LMNTD2, ZNF816, S100A14, GPR137, HSPB7, RPS6KL1, PAPOLG, P4HTM, JAGN1, RIPOR3, FILIP1L, RALBP1, PPP4R3B, TINAGL1, MRNIP, DYNLL1, RAB4A, GSTT1, HYPK, SACK1G, NUP35, FBXO11, USP31, ZNF501, MRPS33, RHBDF1, EIF5A, UNC5CL, TNK1, PPP3CB, MIA3, MYO19, EIF2AK1, FAM120AOS, TFDP2, STARD3, PARVG, BNIP3, EEF1AKMT1, OGFOD2, CHRNA3, UCN, TYW1B, ERBB2, ADAMTS2, MZT2A, ABHD12, RALGPS1, USP21, UFL1, CHMP4C, STEAP2, GGACT, FBXL18, PAQR7, SHISA5, RNASET2, MAP1LC3A, SURF4, TRAF7, DNAAF5, NEIL1, OMA1, RPIA, WDR76, ANKRD36, BSG, STIMATE, HLA-DQB1, TPRKB, STIM1, SLCO3A1, TSPAN17, ERV3-1, PRRT1, IL15, EDRF1, SPATC1L, SMARCAL1, BRAP, NDE1, KIF18B, ATXN1, GUK1, CHAMP1, TGFBR3, SIN3A, MOBP, MMP19, JTB, AKT3, R3HDM2, NUCB2, GHDC, ZNF12, WFIKKN1, MAP2K3, RAB2B, CZIB, PIP5K1A, WASF3, AKIRIN1, PABPC1L, DNAH10, ZNF208, RPL3, APOC2, LRFN3, USP45, SERINC2, NAE1, GSTM4, MCRS1, CDCA4, NAP1L1, GAB2, DHPS, IL10RA, RAB23, MAL, TRMT5, DLG5, KRABD5, HMGN4, NR2F2, MRPL12, PRCC, SNX3, GHRL, RPS6, ATOSA, PCK2, ZDHHC11, DYNC2I2, ZMYND19, PPARG, CDK9, STRA6, FAM107B, ZFP82, PSME2, ERLIN1, TESPA1, ZFP90, KLC1, P2RY2, NIPAL1, NEURL1, MTR, LEPR, TTF1, RWDD2A, IER5, PNISR, ERMN, DTNB, SLC16A3, CD46, SLC2A9, TFB1M, ANGPT2, CCDC50, PGAP6, DDT, C6orf52, ROMO1, GABBR1, NOS1, CES4A, TBC1D5, TESK2, ERVFRD-1, IDE, SLC7A6, CHTF18, GOSR2, C1orf74, DPY19L3, NAXD

Column: 41525_2020_145_MOESM1_ESM.docx-14-Gene
Caption: We defined CNVs that lie within a 2 Mb window (**1**)  Supplementary Information
Genes (10): PPP1R9A, PEG10, DLK1, PEG3, PHLDA2, IGF2R, OSBPL5, SLC67A1, RB1, GNAS

Column: 41525_2020_145_MOESM1_ESM.docx-15-PYROSEQUENCING_PRIMERS
Caption: We defined CNVs that lie within a 2 Mb window (**1**)  Supplementary Information
Genes (25): OSBPL5, TXNRD1, RB1, CLDN11, KIF20B, H6PD, FZD3, LEO1, ACOT2, EPHX3, CORIN, EZH1, SCNN1B, RAD9A, MSX1, DCC, MTNR1A, APPBP2, PMS1, GYPC, ANXA7, NEIL3, KLK5, DLK1, VPS37B

Column: 41525_2020_145_MOESM7_ESM.xlsx-Overlap_between_eQTLs_and_mQTLs-Unnamed_2
Caption: Supplementary Data 5
Genes (20): DNAH3, GOSR2, GSTT1, ERBB2, GSTM1, PPP3CB, ATP2A2, RDH10, PRCC, SPATC1L, RNASET2, RPL3, LRFN3, DHX35, UPF2, HLA-A, ZDHHC11, EPN2, PPARG, ZNF124

Column: 41525_2020_145_MOESM10_ESM.xlsx-CpG_CNV_5kb_5kb-Unnamed_11
Caption: Supplementary Data 8
Genes (432): ITM2B, TSPAN13, GLRB, ATM, TFAP2E, DNAJC6, TLK1, TERF2, RUNX3, DNTTIP2, EZH1, TPM2, WSB1, SYNRG, CIRBP, PRCC, NUP133, ACOT2, SNX17, MCM5, RABIF, STIM2, CMTM2, ADAM8, PER1, PROKR2, C1QTNF1, ILF2, ADRB1, JUP, GPR148, MYH11, PCSK1, TTC33, TUG1, BUB1, RNF152, ARL4A, EPHX3, DLK1, VMO1, FBXL12, CBFB, ABTB1, UBXN2A, CGRRF1, RHOBTB3, CORO2B, FKBP3, LAMP3, FANCD2, PIGW, UBALD1, CBX1, ATF7, DMXL2, MAP2K1, MAPK15, KCNA6, EID2, LAMC3, TTYH2, CLIC6, UNC5B, MEGF10, S1PR5, ABCD3, ACYP2, GPN3, BOD1, RNF216, MBIP, HLA-F, DCAF4L2, MRPL21, ADAM12, VPS37B, UBTF, RPS29, ZNF641, CBLN4, RIBC2, TNFRSF11B, HSPG2, AXIN2, LRRTM3, CARD10, FBXL2, HPS6, CCDC69, SAT2, ARHGEF2, GBX2, MATN2, ZNF267, ZNF124, ATP2A2, SUGP1, TBXA2R, KIF9, C14orf39, CABCOCO1, HMGCL, NMB, REXO4, CACNG3, FOXJ1, ZNRF2, CNOT11, LPIN2, RDH10, SON, CNPPD1, GPATCH2L, PPM1E, ANP32E, ZNF236, ZNF396, HOXD4, DNAJB11, PPP1R9A, ID4, MAN1A2, CPNE7, NAT9, PLOD2, ANKRD37, SHMT1, FABP3, CTPS1, GNA12, PRLR, APPBP2, IFI30, SHANK1, PSME4, TMEM184C, MTHFD1L, RNF4, HPCAL4, GPR26, PTEN, MSTO1, SLC35G2, LACTB, GSTM1, BIK, ADAM22, CSNK1E, WNT4, SLC17A7, GNAS, ZC3H13, TBCA, TFRC, MSI2, ANXA7, TXNRD1, FBXO6, ZSCAN9, SEPHS1, ZNF556, SNCA, CLIC3, GRM7, SIX4, SNAP29, CCND1, ULK2, RNF144A, WFS1, RASGRP1, NPRL3, SALL4, VPS39, CDK12, CHN2, RPS15A, LRFN3, MYOZ1, NCAPH, SKP2, ARHGDIA, RHPN2, WWTR1, ABCC8, STMN3, GTF3C5, DNAJB14, CSMD2, POLR2J, POLR2G, KPNA2, TLE3, HUS1, SYK, HCN3, CALM2, KDM5B, LHFPL2, NR2C1, RAI14, AXIN1, SLC25A21, H2BC12L, FBXL5, NKIRAS2, IGF2R, TET1, SPAG6, PDIA3, RUSC1, PKNOX1, NFIL3, RPP14, COL8A1, TM2D3, CCDC88A, STC2, FAM89A, RB1, ADPRH, RNF141, SLC36A4, SCNN1B, EIF5, KLK14, MTX1, FNTB, PPARG, NECAB3, FNDC4, STRN3, RPS27A, DYNC1H1, UCHL5, TMED7, MXD4, SLC25A12, HNRNPAB, MSX1, SNX16, GSX2, LRRC61, HOMER3, IMP4, CARD11, MCOLN3, JAK3, UBAP2, MECOM, SPATC1L, RIF1, RBM5, TRABD, BORCS5, CYB5R3, LIMA1, ESYT3, MGMT, PREP, HCFC1R1, CLXN, TEPSIN, SRGAP1, CDC42EP1, TUBA4A, ZNF213, TSPAN9, IL12A, HMGN3, WDR7, RCBTB2, CDH13, EIF2AK2, KIF20B, TOP1MT, AADAT, ABCA3, ERBB2, DHX8, VIPR2, NDOR1, RALA, UBE2F, CYP46A1, FZD3, SNCB, NEUROG1, NEUROD2, ZNF668, MRPL19, B4GALNT4, KCNK12, EXO5, MBP, PPP1R10, NDUFA10, FLT4, MND1, PPP4R2, TXNL4A, MDFI, COX10, MITF, TMEM259, RNF149, ZNF398, PIGO, SLC3A1, IL17RD, FOXO1, POMGNT1, RIPOR1, DIS3, ATF4, SREBF1, MRAP2, RAD9A, SENP6, SF3B4, ELMO3, THEM6, ALOX15, CDK5R2, SCAND1, RSPH6A, DNM2, DUSP18, COPS3, FXR1, EIF4EBP3, PSMB3, RDH14, BPTF, BBC3, CHFR, SLC5A1, CEP250, ADGRE3, PSMD12, GOSR2, CORIN, HS6ST3, RPL7L1, CAV1, FEZF2, GPR3, SRSF3, MYDGF, TUBA1B, CALM3, PAFAH1B2, GPR75, WNT11, DHX35, PHETA1, TOM1, POLE4, COASY, PCGF5, PTGER3, SPDYA, DHX9, MYO1B, LENG1, RPL3, FBXO15, PPP1R13L, CRKL, GRB14, INSR, CPD, ZNF71, KLHL22, ZDHHC6, GSTT1, C3orf52, ASRGL1, NPTX2, SCD5, ESRP1, HLA-C, NEIL3, WWP2, RELL2, ZNF343, ARNT2, EMP2, LSM4, FLOT1, LAMTOR2, NSUN6, FOXG1, AMD1, RABEPK, CYP2R1, DCC, TAFA2, TINF2, KIAA1191, RND2, ACAT2, APIP, MCCC2, MRPS23, GPRC5A, SLC25A4, ZNF592, POLG, PTPRU, GATA6, CH25H, EYA4, CUX2, ATP6V1H, BAX, FKBP1A, CD247, GPR39, RCOR1, VWC2, TMEM92, H6PD, RFX1, SCARF2, HAX1, ADCY4, NPY1R, ELL3, RGS7, MAT2B

Column: 41525_2020_145_MOESM13_ESM.xlsx-Genes_reported_in_GWAS-Unnamed_2
Caption: Supplementary Data 11
Genes (224): MET, HLA-A, CABCOCO1, ABCB10, CHFR, VPS13C, PAFAH1B2, CCND1, CHN2, BRD3, DNMT3A, LMTK2, COL8A1, XPNPEP1, LACTB, RNASET2, CAV1, SNCA, MECOM, WNT4, TNFRSF10A, WWP2, WSB1, SOCS1, MGMT, H6PD, AXIN1, IL12A, AKAP11, ZNF124, FANCD2, ANXA11, CALM3, E2F5, APIP, TOM1, MYO1B, DNM2, CRBN, FXR1, EPAS1, UNC5B, MSTO1, PTPRO, UCHL5, MBIP, RPS29, MBP, WWTR1, ADAMTS19, MEGF10, EHBP1, RAP1A, RASGRP1, FNTB, SENP6, PCSK5, EYA4, AOPEP, RHPN2, SUGP1, CH25H, WNT11, RGS7, CLDN11, OSCP1, BORCS5, ID4, PLOD2, PPARG, DCC, C12orf60, TSPAN13, VIPR2, DNAJC6, ZNF213, HLA-F, CARMIL1, MTHFD1L, GOSR2, NEIL3, GSTM1, CAMK2N2, IGF2R, CEP250, DNAH3, CERS6, ELOC, TAP2, AADAT, FOXG1, DHX35, COX10, INSR, DLK1, SLC6A15, DAZL, STIM2, RAI14, HS6ST3, CD9, PTPRU, EIF5, SREBF1, SYK, CDH13, MYH11, PCSK1, GRM7, CARD11, FGFR2, UPF2, WDR7, CEBPB, SALL4, ATF4, SPIN1, MLLT10, GBX2, TSPAN9, DUT, NDUFAF6, PCGF3, MCF2L, GNAS, ETV6, LPIN2, CYP2R1, MTX1, CCND2, NFIL3, RUNX3, ADAM12, ATP6V1H, CRAT, ZNF71, SLC36A4, HIP1, TFRC, CCDC69, ALX4, CBX1, KCNK12, GRB14, LMAN2, GATA4, ZNF396, XKR6, RSPH6A, TAFA2, GPX1, MATN2, GNA12, BIK, ASRGL1, STAT5B, HECW1, GATA6, GPATCH2L, SLC67A1, GPR39, PDGFRL, ERCC2, EGFR, GYPC, ANP32D, FOXD2, TNFRSF11B, ECHDC3, PKNOX1, TLK1, CTNND2, CALM2, PMS1, MAT2B, FNDC4, STK36, SLC25A12, RCOR1, TLE3, UBXN2A, CARD10, NCOA4, ANKMY1, RBM5, EMP2, PPM1E, ACYP2, ATP2A2, HLA-C, MAPK15, PPP3CA, C14orf39, PBX3, MSX1, FBXL13, STAT1, ZNF236, SF3B4, KLHL22, PARP4, CORO2B, PTEN, FBXO15, ATF7, ARHGEF2, PHLDA2, WFS1, CDK5R2, LBX1, POLG, ATM, SIX6, RNF149, NDUFA10, MSI2, RAB8B, GPR26, CLXN, ADRB1, SNX16, MRPL23, GALNT14, CSMD2

Column: 41525_2020_145_MOESM3_ESM.xlsx-CNV-MQTLs-Unnamed_5
Caption: Supplementary Data 1
Genes (660): ELOC, CLIC6, HMGCL, CMTM2, ATF4, RAB8B, BBC3, MTX1, ATP2A2, UBE2F, CLASP2, NPRL2, SPRYD3, CORIN, SEMA3B, SKP2, ANKRD37, ACAT2, UBAP2, KANSL1, RABIF, TLE2, RGS7, KCNA6, MAN1A2, PDIA3, TLE3, STAT5B, RMDN3, ZNF556, TM2D3, PRDX6, SPATC1L, SRRM2, POLE4, APPBP2, KIF20B, NPR2, TRABD, DUT, WSB1, STMN3, MYDGF, LEO1, MAP2K1, PRSS8, RELL2, ABTB1, CILK1, TLK1, EHBP1, GNL1, MYH11, LAMC3, BRD3, SAT2, HPCAL4, CORO2B, MRAP2, PRKAR1A, RPS27A, CCDC88A, POLR2J, MLLT10, TBCA, IDH1, SPDYA, GGNBP2, PLEKHO2, ANP32D, ANXA7, MCOLN1, MDFI, INSR, ZNF213, GPRC5A, ASPM, SIX6, PTPN20, BOD1, SLC6A15, CLDN11, MCM5, SENP6, KPNA2, ADPRH, SHANK1, GPR75, RINT1, DYNC1H1, ADAR, PTPRO, TFAP2E, CCND2, LRRTM3, FKBP1A, HNRNPAB, RFX1, CALM3, PMS1, SLC25A21, CIRBP, FBXL5, ZNF236, AMD1, RHOBTB3, ANP32E, STAT1, MYOD1, ZNF124, IL7, ERCC2, UBXN2A, ESYT3, CPD, WDR7, CARD10, LIMA1, PROKR2, KIF9, NPRL3, LAMTOR2, CIAO1, SLC5A1, ZNF267, XKR6, CRKL, CH25H, FBXL13, AIDA, EPAS1, GOSR2, MYO7A, CYB5R3, ELAC2, NEUROG1, EGFR, LENG8, FXR1, PHLDA2, ARL10, FZD2, NEUROD2, PPP1R13L, SLC3A1, DNMT3A, PIGO, DUSP18, AXIN2, BPTF, PBX3, KDM5B, BTF3, TMEM92, GNA12, SLC25A12, ALOX15, INPP1, RNF125, MATN2, TXNRD1, SEPTIN10, RCBTB2, POMGNT1, CDK12, CSNK1E, CAMK2N2, PCGF3, HCFC1R1, LENG1, ADAM8, ABCC8, EPN2, NEFM, MT1E, UNC5B, HOXA4, CHFR, EOGT, HMGN3, PPP1R10, ZNF398, CNST, DNAJC6, ABCB10, VIPR2, GSTT1, DHX35, UPF2, RAMAC, RNF4, TAP2, RDH10, CD247, SEPTIN1, EYA4, PTPRU, PPP4R2, ADAM12, PKNOX1, TUBA1B, CYP2R1, SLC17A7, PPP3CA, PTEN, HAX1, CNPPD1, IFI30, HIP1, ID4, SIX4, RAI14, CYP46A1, PSMB3, HCN3, FNTB, MCCC2, STK17B, MAT2B, PRLR, RDH14, PAFAH1B2, HS6ST3, TOP1MT, RB1, GATA6, SNX16, ZNF592, GLRB, TMEM184C, CABCOCO1, RNF152, LMAN2, PCGF5, VWC2, SLC67A1, SCRT1, FBXO36, STK36, APH1B, RAD54B, NCAPH, ZSCAN9, PPP6R3, DCAF4L2, FAM89A, CGB1, DNM2, ASRGL1, RUSC1, EIF2AK2, MAPK15, MGMT, MBIP, IFFO1, FOXD2, TMED3, GTF3C5, VMO1, GPR26, LHFPL2, SPIN1, SLC36A4, PARP4, MRPS23, GPX1, ERBB2, MCOLN3, JAK3, ARPC1B, KCNIP3, B4GALNT4, GSTM1, TMED7, FOXG1, MET, PPM1E, SPAG6, CHRFAM7A, PEG3, C1orf174, PPARG, DHX8, ADCY4, HNRNPA3, ZNF580, FGFR2, WNT11, LSM4, MSX1, SON, DBF4B, UBALD1, SSB, GPR39, PRCC, NOTCH3, GALNT14, NMB, TOPORS, H4C9, KCNK12, PPP3CB, C1QTNF1, NSUN6, CEBPB, TRAPPC8, ZNF641, CGRRF1, IL12A, CTPS1, WNT4, ETV6, PCSK5, ARL5A, ACYP2, DNTTIP2, MYOZ1, TMEM259, COPS4, MEGF10, GBX2, ATM, BAX, GSX2, MSI2, ZDHHC6, SALL4, INO80, CBFB, EPHX3, SLC25A32, RSPH6A, KIAA1191, TUBA4A, PER1, SF3B4, MAPK6, AOPEP, WFS1, LPIN2, FABP3, XPNPEP1, ARHGEF2, RPL3, DNAJB11, VPS37B, SMAP2, NUP133, DHX9, GPN3, SYK, RIF1, RALA, ZNF396, NDUFAF6, RAD9A, SERPINB9, NKIRAS2, ARNT2, RHPN2, EIF5, JUP, ESM1, LRRC61, TRAPPC6B, NEIL3, TERF2, RUNX3, PLOD2, LY6E, CDH13, ALAS1, PPP1R9A, TTC33, LRFN3, RNF144A, DAZL, DNAJB14, CCDC69, DNAH3, S1PR5, C12orf60, STRADB, TOM1, AXIN1, GGH, ZNF71, COX10, ZYX, PTGER3, HOXD4, OSCP1, CCND1, HARS2, TNFRSF11B, RPUSD3, VPS13C, CLPB, FLT4, CALM2, NDOR1, NTPCR, EIF4EBP3, FAM8A1, NPY1R, FANCD2, NAT9, ZNF343, SLC25A4, TEPSIN, COL8A1, KLK14, MTHFD1L, RFX2, ZDHHC11, TSPAN13, PSME4, ELL3, HSPG2, RASGRP1, ELMO3, STC2, MAZ, RNF216, MTNR1A, CDK5R2, ADAM22, PEG10, CSNK1G1, ABCA3, RPL36AL, LAMP3, AADAT, FOXO1, NECAB3, EXO5, TPM2, CARD11, ZC3H13, H6PD, ALX4, CAMTA2, CDC42EP1, IGF2R, KLF11, CEP250, RNF149, MECOM, CPNE7, PEX7, PSMC3IP, PAF1, IMP4, HOXC9, HIKESHI, POLR2G, FBXO15, GPR148, IL17RD, COX16, BORCS5, CABP1, LMBR1, TNFRSF10A, PHETA1, HPS6, RIPOR1, SREBF1, NR2C1, FKBP3, SEPHS1, CRBN, EID2, KLHL22, VEPH1, HSD11B2, NAIP, BIK, SNCB, FLOT1, LMTK2, SRGAP1, DCC, DUSP8, TUG1, NDUFA10, DAAM1, CARMIL1, HLA-C, FNDC4, SHMT1, MRPL21, NAB2, CLXN, SNX17, NCOA4, SLC35G2, CACNG3, TINF2, RIBC2, DHFR2, ANKMY1, FOXJ1, HOMER3, QDPR, DIS3, PKDREJ, SCARF2, CAV1, TXNL4A, FBXO6, UCHL5, DLK1, PCSK1, KIF23, GRB14, BTG4, ANXA11, UBTF, PREP, TALDO1, H4C6, ATF7, HLA-F, AURKB, CEP68, PSMD12, SLC4A11, CLIC3, HIF1A, MRPL19, WWP2, CUX2, EZH1, SNAP29, FEZF2, RCOR1, HLA-A, GYPC, SCAND1, ESRP1, TSPAN9, RNASET2, FAM151B, CDK20, H3C4, CERS6, USP8, PHF20L1, SPMIP5, TTYH2, CD47, POLG, CNOT11, MRPL23, PIGW, SUGP1, RBM39, ADGRE3, TAFA2, HUS1, REXO4, ZNF207, GNPTAB, FBXL2, FBXL12, STIM2, LBX1, PDGFRL, LGALSL, MITF, MCF2L, ATP6V1H, RABEPK, ADAMTS19, C3orf52, HNF1A, ACOT2, ADRB1, RPP14, MTIF2, VPS39, NPTX2, RNF141, OXR1, H3C6, RPS15A, SYNRG, ARL4A, HNRNPH1, RPL7L1, OSBPL5, SCD5, ILF2, STRN3, ZNRF2, RPS29, CBLN4, E2F5, SLC25A20, RAP1A, P4HTM, MBP, RBM5, SCNN1B, C14orf39, SRSF3, BNIP2, NR2F6, HOXA1, DNAJC9, ARHGDIA, AKAP11, APIP, GATA4, GRM7, PPIG, FZD3, H2BC12L, LACTB, ZNF668, CHN2, WNT1, EMP2, CD9, HECW1, BUB1, COPS3, GPR3, SNCA, MYL5, COASY, MYO1B, WDFY2, ECHDC3, CTNND2, MSTO1, ITM2B, CBX1, TBXA2R, CSMD2, CRAT, TFRC, GNAS, ULK2, DPYSL3, DMXL2, WWTR1, ABCD3, SOCS1, TET1, RND2, KPNA6, GPATCH2L, MXD4, THEM6, MND1, NFIL3, GGA3

Column: 41525_2020_145_MOESM9_ESM.xlsx-CpG_CNV_10kb_2kb-Unnamed_11
Caption: Supplementary Data 7
Genes (475): GPR75, GRM7, CORO2B, ACOT2, PEG10, NCAPH, ZDHHC6, RCBTB2, CPNE7, DLK1, SPAG6, ZNF580, GPN3, RBM5, FKBP3, SNAP29, JAK3, LENG8, NAB2, NPRL3, WSB1, NR2C1, POMGNT1, LRFN3, ILF2, EGFR, GNPTAB, MDFI, PLOD2, NFIL3, SEPHS1, SLC17A7, ATF4, BPTF, TXNL4A, CCND1, FANCD2, UBE2F, GPRC5A, CSMD2, SPDYA, CPD, FLT4, RNF216, EZH1, LACTB, CNOT11, SHANK1, PTPRU, STC2, SAT2, ASRGL1, SNX16, FBXL2, NEUROG1, SKP2, RHPN2, EHBP1, HIP1, LENG1, APIP, TFAP2E, WNT4, ATF7, ADAM12, HCFC1R1, RIPOR1, CGRRF1, SRGAP1, POLE4, BBC3, ARHGDIA, GATA6, RFX1, TOP1MT, EIF5, RB1, PPM1E, PKDREJ, HMGCL, JUP, VPS37B, FNDC4, LIMA1, ZNF556, ADAM22, OXR1, FBXL12, PRLR, HNRNPA3, ARNT2, SIX4, SYNRG, MCM5, TNFRSF11B, TMEM92, LHFPL2, HS6ST3, ZNF592, ERBB2, ZNF343, PEG3, NOTCH3, ANKRD37, RPS27A, CCDC69, FAM89A, ABCC8, CH25H, MRPL21, CARD10, MSTO1, IMP4, MYOZ1, COASY, CIRBP, ABTB1, ESYT3, RND2, USP8, NMB, TINF2, RSPH6A, FBXO15, CDK5R2, DCAF4L2, TAFA2, GLRB, GGH, MTHFD1L, ZNRF2, UPF2, PPP1R13L, PAF1, GRB14, HUS1, CBX1, ELAC2, HIF1A, PTGER3, ZC3H13, ZNF641, ZNF668, PER1, GPR39, PSMD12, CACNG3, SLC3A1, CNST, TSPAN9, SF3B4, ALOX15, ACYP2, PIGW, MCOLN3, RPS15A, GPR148, MXD4, GPATCH2L, DIS3, RIBC2, MCF2L, GSX2, PSMB3, ANP32E, MYO1B, TRABD, STMN3, SPATC1L, ESRP1, UBAP2, PPP6R3, DMXL2, CLXN, B4GALNT4, LPIN2, PROKR2, CBFB, UBTF, CRBN, KLHL22, SEPTIN1, SON, BIK, PCGF5, MGMT, ADPRH, NEFM, CTPS1, SHMT1, LSM4, MSI2, SYK, CUX2, PCSK1, PREP, RABEPK, SCARF2, ADGRE3, IL17RD, ARHGEF2, MAPK15, OSBPL5, LAMTOR2, TLE3, ZNF396, RUSC1, LAMC3, CMTM2, CAV1, WDR7, DCC, FBXL5, SCNN1B, MAN1A2, HLA-F, NEUROD2, EMP2, UBALD1, CLIC3, MYO7A, SLC36A4, P4HTM, SRSF3, NEIL3, RPL3, FLOT1, PPP1R9A, RNASET2, MATN2, EYA4, CHN2, PIGO, PARP4, STAT5B, STIM2, ABCA3, SUGP1, FOXJ1, CYP2R1, HLA-C, RPP14, HARS2, UBXN2A, CYB5R3, DNAJB14, ANXA7, NKIRAS2, KCNA6, MRAP2, GPR3, RBM39, PPARG, MYH11, AXIN2, PSME4, CARD11, NAT9, DYNC1H1, HOMER3, SENP6, RABIF, DNTTIP2, FNTB, RNF4, PRSS8, THEM6, LRRTM3, IL12A, WWP2, FEZF2, SCAND1, H2BC12L, RPL7L1, EXO5, ELMO3, ZNF124, BUB1, MTX1, VMO1, POLR2J, FXR1, HSPG2, ZNF213, TUBA4A, BOD1, MAP2K1, CDH13, DNM2, GPR26, TERF2, PTEN, EID2, VPS39, CCDC88A, TXNRD1, INSR, RIF1, WFS1, HPS6, TSPAN13, TET1, MBIP, COL8A1, NSUN6, RDH10, CHFR, BORCS5, ELL3, AADAT, GOSR2, DUSP18, CABCOCO1, DHX35, TPM2, KDM5B, QDPR, C3orf52, RNF144A, ARL10, TTYH2, RNF152, BAX, FABP3, KPNA2, FBXO6, DNAJC6, CEP250, TLK1, SALL4, MBP, RAI14, UCHL5, HAX1, ATP6V1H, KCNK12, MECOM, GSTT1, RCOR1, PRKAR1A, HNRNPAB, ACAT2, FOXO1, DNAJB11, SNCB, SLC25A12, MND1, RPS29, TMEM259, DHX8, MAT2B, APPBP2, E2F5, CLIC6, UNC5B, PAFAH1B2, MEGF10, TNFRSF10A, NUP133, EIF4EBP3, ADRB1, KIF20B, RNF141, WNT11, SCD5, HCN3, MRPS23, FZD3, NDUFAF6, GNAS, WDFY2, CSNK1E, TBCA, MRPL23, MITF, HMGN3, CDC42EP1, H6PD, ADCY4, NPY1R, RAD9A, ATM, TTC33, KIAA1191, GBX2, PKNOX1, INO80, ITM2B, NDUFA10, NECAB3, RUNX3, C14orf39, PPP1R10, SLC5A1, LAMP3, ABCD3, ZSCAN9, SERPINB9, SLC35G2, ZNF398, TEPSIN, ULK2, TM2D3, AXIN1, TMEM184C, TBXA2R, KLK14, RDH14, CDK12, ZNF236, TOPORS, CALM3, COPS3, SNX17, STK17B, HOXD4, MRPL19, OSCP1, TUG1, CALM2, RGS7, KCNIP3, PRCC, POLR2G, TMED7, S1PR5, TUBA1B, ARL4A, GSTM1, ADAM8, GNA12, CNPPD1, ZNF71, RELL2, EPHX3, WWTR1, PPP4R2, SNCA, ID4, EIF2AK2, SLC25A21, TFRC, CD247, STRN3, SREBF1, SLC25A4, POLG, RNF149, NPTX2, RHOBTB3, MYDGF, CBLN4, VWC2, C1QTNF1, TOM1, RALA, VIPR2, ATP2A2, COX10, GTF3C5, CRKL, LRRC61, NDOR1, FKBP1A, KIF9, DHX9, CYP46A1, CORIN, IGF2R, RASGRP1, HPCAL4, ZNF267, MCCC2, PHETA1, AMD1

Column: 41525_2020_145_MOESM12_ESM.xlsx-mQTLs_reported_in_GWAS-Unnamed_1
Caption: Supplementary Data 10
Genes (12): TFRC, RAMAC, CDH13, CHRFAM7A, SCNN1B, GSTT1, POLR2G, RAD9A, CERS6, ABCB10, SNCA, RAD54B
